Paper: PMC7807821
Gene lists read by software from the paper's tables and supplementary files (Rummagene). Names were converted to human gene symbols, whatever the organism studied; row order is not kept.

Column: 12906_2020_Article_3169.nxml--Name
Caption: The HMSCs were plated on 6-well plates (3 × **1**)  Primers sequences used for RT-PCR analysesGAPDHAntisenseCOL2A1AggrecanSOX9KRT19PAX1
Genes (5): GAPDH PAX1 SOX9 KRT19 COL2A1
